Paper: PMC11869867
Source: Rummagene, which extracts columns of genes from supplementary tables. Genes are given as human symbols even where the study used another organism, and not in the table's order.

Column: mmc3.xlsx-Sheet1-Supplementary_Table_3_Results_of_transcriptome_sequencing
Genes (308): ACTL8 ADGRF1 ADM ADM5 AGAP5 AKR1C2 ALDH1A1 ALDH1A3 ALDOC ALPG ALPP AMH ANGPTL4 ANKEF1 ANKRD16 ANKRD36C ANKRD37 AQP1 ARNT2 ART5 ASS1 ATF5 ATP12A AVPI1 B3GALT6 B3GALT9 BCL2L2-PABPN1 BEND6 BTC C1QL3 C2orf42 C3orf80 C7orf25 CA9 CALHM3 CALML4 CASTOR1 CCDC121 CCDC146 CCL2 CDC42EP2 CENPS-CORT CFAP298-TCP10L CFAP44 CHAC1 CHAC2 CHSY3 CLDN4 CLEC2B CLHC1 CLK1 COL3A1 COL6A3 COXFA4L3 CSF2 CXCR4 CXXC4 CYP20A1 CYP3A5 DAGLA DCDC1 DDO DMRTA2 DNAAF19 DNAJC28 DNASE1L2 DOK7 DUS4L-BCAP29 DUSP10 DUSP5 EEF1AKMT1 EIF5 ELF3 ENPEP EPM2A EPSTI1 ESRRG FAM111B FAM217B FEZF1 FGF17 FOXD2 GADD45B GDF15 GPI GPR37 GPRC5A GRB7 GRPR H2AC17 H2AC6 H2BC4 H2BC9 HARBI1 HILPDA HLA-DPA1 HLX HOMEZ HOXC4 HOXD3 HOXD8 HOXD9 HPGD HYAL3 ID1 IFIT2 IGFBP4 IGFL1 IGFL2 IL1RN IL3RA IL4I1 INHBB INKA2 INSIG1 ITGB2 KCNAB3 KCNMA1 KLHL31 KRT13 KRT14 KRT15 KRT16 KRT17 KRT18 KRT20 KRT32 KRT33B KRT36 KRT4 KRT5 KRT6B KRT75 KRT8 KRT81 KRT83 KRT84 KRT85 KRT86 KRTAP3-1 LBH LBHD1 LCA5L LCMT2 LDHD LIAT1 LOC122513141 LRRC10B LRRC43 LTB LYSMD1 MAB21L4 MAGEB17 MB MCMDC2 MCTS2 MMAA MMP1 MMP12 MMP13 MOCS3 MUC1 MXD1 MYEOV MYL5 NCOA5 NDRG1 NFIL3 NHLRC1 NIPAL2 NIPAL4 NMB NOG NOS1AP NPPB NR1H3 NRG2 NRSN2 NTF4 NUAK2 NUPR1 NXNL2 OVCA2 OXGR1 P4HA2 PACSIN1 PADI1 PCP4 PDGFB PDX1 PER1 PFKFB3 PGAM4 PGBD4 PGCKA1 PIERCE2 PIGM PIM1 PJVK PLA2G7 PLAUR PLIN1 PLSCR4 PLXNA2 PMEL PPP1R18 PPP1R36 PRIMA1 PRR19 PRSS22 PSEN2 PTPRR QRICH2 RAB36 RAB3A RAD9B RAG1 RASEF RASGRP1 RASGRP3 RASIP1 REP15 RGS5 RUFY4 S100A14 S100A3 S100A5 SAMD9 SCARA5 SCG2 SEMA3B SEMA3C SEMA5A SEMA7A SENP8 SETMAR SLC16A6 SLC16A9 SLC22A4 SLC25A25 SLC25A32 SLC2A14 SLC2A3 SLC2A4 SLC7A11 SLC7A6OS SMIM38 SOX14 SP9 SPDYE3 SPTLC3 SRGN STAT4 SUOX SYT15 TEX19 TFAP2E THBS2 TMC8 TMEM269 TMPRSS3 TNC TNF TNXB TOR4A TRDMT1 TRPC7 TRPM8 TSSK6 UBA7 UPK3BL1 USH2A USP51 UTS2B VPS37D XRCC2 ZDHHC1 ZFP36 ZFP69B ZNF107 ZNF124 ZNF143 ZNF189 ZNF239 ZNF253 ZNF37A ZNF396 ZNF41 ZNF441 ZNF45 ZNF480 ZNF485 ZNF488 ZNF557 ZNF611 ZNF616 ZNF658 ZNF696 ZNF75A ZNF782 ZNF79 ZNF837 ZNF93 ZSCAN16 ZSCAN22 ZSCAN31 ZSWIM5 ZXDA

Column: mmc6.xlsx-Sheet1-Supplementary_Table_6_Primers_of_genes_in_this_research_for_qRT_PCR
Genes (9): ANGPTL4 DUSP5 GAPDH HIF1A HILPDA KRT8 NDRG1 P4HA2 VHL
